Paper: PMC10822674
Gene lists read by software from the paper's tables and supplementary files (Rummagene). Names were converted to human gene symbols, whatever the organism studied; row order is not kept.

Column: v1.xml-Table_1-Type_1_cytokines_2_5
Genes (5): IL15 IL2 IL4 IL7 IL9

Column: v1.xml-Table_1-Unnamed_9
Genes (5): IL17A IL17B IL17C IL17D IL17F
